Gene lists read by software from the paper's tables and supplementary files (Rummagene). Names were converted to human gene symbols, whatever the organism studied; row order is not kept.

Genes (5): PDZK1, ESR1, AREG, ACTB, TFF1
Column: MOL2-9999-0-s002.xlsx-Table_S1-Table_S1_qPCR_primer_sequences; MOL2-20-2784-s002.xlsx-Table_S1-Table_S1_qPCR_primer_sequences

Paper: PMC13398958
